Source: Rummagene, which extracts columns of genes from supplementary tables. Genes are given as human symbols even where the study used another organism, and not in the table's order.

Genes (11): ACTB, ALPI, CDH1, DPP4, GAPDH, MUC2, MUC5AC, PPIA, RPLP0, SI, TJP1
Column: DataSheet1.docx-0-Gene_symbol

Paper: PMC11769796
